Source: Rummagene, which extracts columns of genes from supplementary tables. Genes are given as human symbols even where the study used another organism, and not in the table's order.

Genes (29): AHNAK, APOE, BIRC3, CAPG, CD9, CHI3L1, CHIT1, CLEC10A, CSTB, CTSL, CXCL8, EGR1, FABP4, FABP5, FCN1, FDX1, FN1, FOSB, GPNMB, KLF2, LGALS3, LIPA, LYVE1, PHACTR1, PLA2G7, SOCS3, SPP1, TNFAIP3, TREM2
Column: 41467_2024_46315_MOESM5_ESM.xlsx-Genes_in_most_significant_RRHO-Unnamed_6

Genes (31): AIF1, ATP1B1, BIRC3, CD14, CD164, CD74, CEBPD, CLEC10A, COXFA4L3, CSF1R, CXCL8, CXCR4, FCGR2B, FCN1, FN1, FOLR2, FOSB, HLA-DRA, IFITM2, KLF2, LAMP1, LST1, LYVE1, MS4A6A, NFKBIA, PHACTR1, RNASE6, TNFAIP3, VSIG4, ZFP36, ZFP36L2
Column: 41467_2024_46315_MOESM5_ESM.xlsx-Genes_in_most_significant_RRHO-Unnamed_8

Genes (33): ACP5, AHNAK, APOE, AREG, ASAH1, ATP1B1, BIRC3, CCL18, CD68, CD9, CEBPD, CLEC10A, CXCL8, EGR1, EMP3, FABP4, FCN1, FN1, FOS, FOSB, GPNMB, HLA-DQA1, KLF2, LIPA, LPL, LST1, LYVE1, NFKBIA, NUPR1, PHACTR1, SOCS3, TREM2, ZFP36L2
Column: 41467_2024_46315_MOESM5_ESM.xlsx-Genes_in_most_significant_RRHO-Unnamed_10

Genes (14): ABCA1, ABCG1, APOE, BHLHE40, BHLHE41, CTSB, CTSZ, FABP5, GAPDH, GPNMB, LPL, NR1H3, SPP1, TREM2
Column: 41467_2024_46315_MOESM9_ESM.xlsx-RT-qPCR_primers-Sequences_of_primers_used_for_RT-qPCR

Genes (74): AIP, ATF3, BACH1, BHLHE41, CEBPA, CEBPB, CEBPD, CITED2, CREB1, CREB3L2, CREB5, CSRNP1, CTNNB1, DDX5, DRAP1, EGR1, EID1, ELF1, ELK3, FOS, HIF1A, HIPK2, HMGA1, HNRNPAB, ID2, IFI16, IKZF1, IRF1, IRF7, JDP2, JUNB, JUND, KLF7, LPIN2, LPXN, MAF, MAFB, MEF2A, MEF2C, MITF, MLXIPL, MXD4, N4BP2L2, NACA, NCOR1, NFATC2, NFE2L2, NR1H3, NR4A1, NR4A3, NRIP1, NUCKS1, PCBP1, POU2F2, PPARG, PURB, RALY, RBPJ, REL, RERE, RUNX1, SCAND1, SOX4, SPI1, SRA1, STAT3, TCF4, TCF7L2, TSG101, XBP1, YBX3, ZBTB7A, ZEB2, ZMYND11
Column: 41467_2024_46315_MOESM11_ESM.xlsx-Figure1A-Unnamed_0

Genes (9): BHLHE41, HIF1A, JUNB, MAF, MAFB, MEF2A, MEF2C, POU2F2, SPI1
Column: 41467_2024_46315_MOESM11_ESM.xlsx-Figure2-Unnamed_0; 41467_2024_46315_MOESM11_ESM.xlsx-Figure2-Unnamed_3; 41467_2024_46315_MOESM11_ESM.xlsx-Figure3-Unnamed_0; 41467_2024_46315_MOESM11_ESM.xlsx-Figure3-Unnamed_6

Genes (514): A2M, ABRACL, ACADVL, ACP5, ACTB, ACTG1, ACTR2, ACTR3, ADA2, AHNAK, AIF1, AKR1A1, AKR1B1, ALCAM, ALDOA, ALOX5AP, ANAPC11, ANAPC16, ANXA11, ANXA2, ANXA5, AP1S2, AP2S1, AP3S1, APLP2, APOC1, APOE, APRT, AREG, ARF1, ARHGAP18, ARHGDIA, ARL6IP1, ARPC1B, ARPC2, ARPC3, ARPC4, ARPC5, ARRDC3, ASAH1, ATOX1, ATP1B1, ATP1B3, ATP5F1A, ATP5F1B, ATP5F1D, ATP5F1E, ATP5IF1, ATP5MC1, ATP5MC3, ATP5ME, ATP5MG, ATP5PB, ATP6AP1, ATP6AP2, ATP6V0B, ATP6V0D1, ATP6V0E1, ATP6V1B2, ATP6V1F, ATP6V1G1, ATRAID, AURKAIP1, B2M, BAX, BBLN, BCAP31, BEX4, BIRC3, BLOC1S1, BLVRB, BNIP3L, BRI3, BSG, BTF3, BTG1, C11orf58, C19orf53, CALM1, CALM3, CALR, CANX, CAP1, CAPG, CAPZA1, CAPZA2, CAT, CCDC88A, CD14, CD164, CD36, CD44, CD52, CD53, CD59, CD63, CD68, CD74, CD84, CD9, CDC37, CDC42, CEBPB, CEBPD, CFL1, CFP, CHCHD10, CHCHD2, CHI3L1, CHIT1, CHMP1B, CISD2, CITED2, CLEC10A, CLTA, COMMD6, COMT, COPE, CORO1B, COX14, COX17, COX5A, COX6A1, COX6C, COX8A, COXFA4, COXFA4L3, CPM, CREG1, CSDE1, CSF1R, CSNK2B, CST3, CSTB, CTSA, CTSB, CTSD, CTSL, CTSS, CTSZ, CUTA, CXCL16, CXCL8, CXCR4, CYBA, CYP27A1, CYSTM1, DAB2, DAD1, DBI, DDAH2, DDIT4, DDX5, DHRS9, DNAJA1, DNAJC8, DNPH1, DPP7, DRAP1, DSTN, DYNLL1, DYNLRB1, EEF1A1, EEF1B2, EEF1D, EGR1, EIF1, EIF2S2, EIF3E, EIF4G2, EIF5, EIF5A, EMP1, EMP3, ENO1, ENY2, EPB41L2, ERH, EVL, FABP5, FAU, FBP1, FCER1A, FCGR2A, FCGR2B, FCN1, FDX1, FERMT3, FEZ2, FGL2, FGR, FKBP1A, FKBP2, FKBP5, FKBP8, FLNA, FN1, FOLR2, FOS, FOSB, FTH1, FTL, FUCA1, GAPDH, GLIPR2, GLUL, GNAI2, GNAI3, GNG5, GPNMB, GPSM3, GPX4, GRB2, GRN, GSN, GSTO1, GTF3A, GUK1, GUSB, GYPC, H2AJ, H2AZ1, H3-3B, HADHB, HERPUD1, HEXB, HLA-A, HLA-DMA, HLA-DPA1, HLA-DPB1, HLA-DQA1, HLA-DQB1, HLA-DRA, HLA-DRB1, HLA-DRB5, HM13, HMGN1, HNRNPC, HSP90B1, HSPA5, HSPA8, HSPB1, HSPE1, IER2, IFI16, IFI27L2, IFI6, IFITM2, IFNGR2, IGSF6, IL1RN, INSIG1, IQGAP1, ISCU, ITGB1, ITGB2, ITM2B, JPT1, JUNB, KDELR2, KLF2, LAMP1, LAMP2, LAMTOR5, LAPTM5, LCP1, LDHA, LGALS1, LGALS3, LGALS9, LGMN, LIMS1, LIPA, LITAF, LMAN2, LPL, LRP1, LRPAP1, LRRFIP1, LSM4, LSP1, LST1, LTA4H, LTAP1, LY6E, LYVE1, M6PR, MACROH2A1, MAFB, MCL1, MDH1, MEF2C, MFSD1, MGAT1, MGLL, MGST2, MGST3, MICOS10, MICOS13, MMP9, MOB1A, MRPL20, MS4A6A, MSN, MSR1, MTPN, MYL6, MZT2B, NAA20, NABP1, NACA, NAGK, NAMPT, NCF2, NDUFA13, NDUFA2, NDUFA6, NDUFAB1, NDUFAF3, NDUFB2, NDUFB4, NDUFB5, NDUFB9, NDUFC1, NDUFC2, NDUFS5, NDUFS6, NDUFV2, NEDD8, NENF, NFKBIA, NICOL1, NOP10, NOP53, NPC2, NUCKS1, NUPR1, OAZ1, OAZ2, OS9, OSTC, P4HB, PABPC1, PARK7, PDIA3, PDIA6, PEBP1, PFN1, PGAM1, PGK1, PHACTR1, PHLDA1, PHPT1, PKM, PLA2G7, PLBD1, PLD3, PLEK, PLEKHB2, PLIN2, PLTP, PNRC1, POMP, PPDPF, PPIA, PPP1CA, PRDX1, PRDX5, PRDX6, PRR13, PSAP, PSMA4, PSMA7, PSMB3, PSMB6, PSMD8, PTMA, PTMS, RAB11A, RAB13, RAB1A, RAB2A, RAB7A, RABAC1, RAD23A, RARRES1, REEP5, RGCC, RGS1, RHEB, RHOB, RHOC, RHOG, RNASE1, RNASE6, RNF13, RNF181, RNF7, RNH1, RSL1D1, RSL24D1, RTN4, S100A11, S100A4, SAMHD1, SAT1, SCARB2, SDC2, SDCBP, SDF2L1, SDS, SEC61B, SELENOT, SELENOW, SERBP1, SERF2, SERPINA1, SET, SF3B5, SH3BGRL, SH3BGRL3, SH3GLB1, SKP1, SLC66A3, SMCO4, SMS, SNRPB, SNX10, SNX3, SOCS3, SOD2, SPARC, SPCS2, SPG21, SPI1, SPP1, SQSTM1, SRGN, SRI, SRP14, SRP9, SRSF3, SSR3, SSR4, SSU72, ST13, STK17B, STMN1, STX7, SUMO1, SYF2, SYNGR2, TACC1, TALDO1, TAX1BP1, TFRC, TGIF1, TGOLN2, TIMM13, TIMM8B, TIMP1, TIMP2, TIMP3, TLN1, TMBIM6, TMED10, TMED2, TMED9, TMEM147, TMEM230, TMEM59, TMSB4X, TNFAIP3, TPM4, TPP1, TPT1, TRAM1, TRAPPC1, TREM2, TRMT112, TSC22D1, TSC22D3, TSPO, TUBA1A, TUBA1B, TUBB, TXN, TYROBP, UBA52, UBB, UBE2I, UBE2L3, UCP2, UFC1, UQCR10, UQCRB, UQCRC2, UQCRFS1, UQCRQ, USF2, VDAC1, VIM, VKORC1, VPS29, VSIG4, WDR1, XRCC5, YBX1, YWHAQ, YWHAZ, ZFP36, ZFP36L2, ZNF706, ZYX
Column: 41467_2024_46315_MOESM11_ESM.xlsx-Figure4A-gene

Genes (11): ABCA1, ABCG1, APOE, CLU, CTSB, CTSZ, FABP5, LPL, NR1H3, SPP1, TREM2
Column: 41467_2024_46315_MOESM11_ESM.xlsx-Figure5-Figure_5A_and_Supplementary_Figure_4_qPCR

Genes (10): ABCA1, APOE, CTSB, CTSZ, FABP5, GPNMB, LPL, NR1H3, SPP1, TREM2
Column: 41467_2024_46315_MOESM11_ESM.xlsx-Figure6-Figure_6A_and_Supplementary_Figure_10_qPCR

Genes (9): CCL2, CXCL12, CXCL8, ICAM1, IL13, IL16, IL18, MIF, SERPINE1
Column: 41467_2024_46315_MOESM11_ESM.xlsx-Supplementary_Figure6-Unnamed_2

Genes (6): CCL5, CXCL11, CXCL8, ICAM1, MIF, SERPINE1
Column: 41467_2024_46315_MOESM11_ESM.xlsx-Supplementary_Figure6-Unnamed_7

Genes (516): A2M, ABRACL, ACADVL, ACP5, ACTB, ACTG1, ACTR2, ACTR3, ADA2, AHNAK, AIF1, AKR1A1, AKR1B1, ALCAM, ALDOA, ALOX5AP, ANAPC11, ANAPC16, ANXA11, ANXA2, ANXA5, AP1S2, AP2S1, AP3S1, APLP2, APOC1, APOE, APRT, AREG, ARF1, ARHGAP18, ARHGDIA, ARL6IP1, ARPC1B, ARPC2, ARPC3, ARPC4, ARPC5, ARRDC3, ASAH1, ATOX1, ATP1B1, ATP1B3, ATP5F1A, ATP5F1B, ATP5F1D, ATP5F1E, ATP5IF1, ATP5MC1, ATP5MC3, ATP5ME, ATP5MG, ATP5PB, ATP6AP1, ATP6AP2, ATP6V0B, ATP6V0D1, ATP6V0E1, ATP6V1B2, ATP6V1F, ATP6V1G1, ATRAID, AURKAIP1, B2M, BAX, BBLN, BCAP31, BEX4, BIRC3, BLOC1S1, BLVRB, BNIP3L, BRI3, BSG, BTF3, BTG1, C11orf58, C19orf53, CALM1, CALM3, CALR, CANX, CAP1, CAPG, CAPZA1, CAPZA2, CAT, CCDC88A, CCL18, CD14, CD164, CD36, CD44, CD52, CD53, CD59, CD63, CD68, CD74, CD84, CD9, CDC37, CDC42, CEBPB, CEBPD, CFL1, CFP, CHCHD10, CHCHD2, CHI3L1, CHIT1, CHMP1B, CISD2, CITED2, CLEC10A, CLTA, COMMD6, COMT, COPE, CORO1B, COX14, COX17, COX5A, COX6A1, COX6C, COX8A, COXFA4, COXFA4L3, CPM, CREG1, CSDE1, CSF1R, CSNK2B, CST3, CSTB, CTSA, CTSB, CTSD, CTSL, CTSS, CTSZ, CUTA, CXCL16, CXCL8, CXCR4, CYBA, CYP27A1, CYSTM1, DAB2, DAD1, DBI, DDAH2, DDIT4, DDX5, DHRS9, DNAJA1, DNAJC8, DNPH1, DPP7, DRAP1, DSTN, DYNLL1, DYNLRB1, EEF1A1, EEF1B2, EEF1D, EGR1, EIF1, EIF2S2, EIF3E, EIF4G2, EIF5, EIF5A, EMP1, EMP3, ENO1, ENY2, EPB41L2, ERH, EVL, FABP4, FABP5, FAU, FBP1, FCGR2A, FCGR2B, FCN1, FDX1, FERMT3, FEZ2, FGL2, FGR, FKBP1A, FKBP2, FKBP5, FKBP8, FLNA, FN1, FOLR2, FOS, FOSB, FTH1, FTL, FUCA1, GAPDH, GLIPR2, GLUL, GNAI2, GNAI3, GNG5, GPNMB, GPSM3, GPX4, GRB2, GRN, GSN, GSTO1, GTF3A, GUK1, GUSB, GYPC, H2AJ, H2AZ1, H3-3B, HADHB, HERPUD1, HEXB, HLA-A, HLA-DMA, HLA-DPA1, HLA-DPB1, HLA-DQA1, HLA-DQB1, HLA-DRA, HLA-DRB1, HLA-DRB5, HM13, HMGN1, HNRNPC, HSP90B1, HSPA5, HSPA8, HSPB1, HSPE1, IER2, IFI16, IFI27L2, IFI6, IFITM2, IFNGR2, IGSF6, IL1RN, INSIG1, IQGAP1, ISCU, ITGB1, ITGB2, ITM2B, JPT1, JUNB, KDELR2, KLF2, LAMP1, LAMP2, LAMTOR5, LAPTM5, LCP1, LDHA, LGALS1, LGALS3, LGALS9, LGMN, LILRB4, LIMS1, LIPA, LITAF, LMAN2, LPL, LRP1, LRPAP1, LRRFIP1, LSM4, LSP1, LST1, LTA4H, LTAP1, LY6E, LYVE1, M6PR, MACROH2A1, MAFB, MCL1, MDH1, MEF2C, MFSD1, MGAT1, MGLL, MGST2, MGST3, MICOS10, MICOS13, MMP9, MOB1A, MRPL20, MS4A6A, MSN, MSR1, MTPN, MYL6, MZT2B, NAA20, NABP1, NACA, NAGK, NAMPT, NCF2, NDUFA13, NDUFA2, NDUFA6, NDUFAB1, NDUFAF3, NDUFB2, NDUFB4, NDUFB5, NDUFB9, NDUFC1, NDUFC2, NDUFS5, NDUFS6, NDUFV2, NEDD8, NENF, NFKBIA, NICOL1, NOP10, NOP53, NPC2, NUCKS1, NUPR1, OAZ1, OAZ2, OS9, OSTC, P4HB, PABPC1, PARK7, PDIA3, PDIA6, PEBP1, PFN1, PGAM1, PGK1, PHACTR1, PHLDA1, PHPT1, PKM, PLA2G7, PLBD1, PLD3, PLEK, PLEKHB2, PLIN2, PLTP, PNRC1, POMP, PPDPF, PPIA, PPP1CA, PRDX1, PRDX5, PRDX6, PRR13, PSAP, PSMA4, PSMA7, PSMB3, PSMB6, PSMD8, PTMA, PTMS, RAB11A, RAB13, RAB1A, RAB2A, RAB7A, RABAC1, RAD23A, RARRES1, REEP5, RGCC, RGS1, RHEB, RHOB, RHOC, RHOG, RNASE1, RNASE6, RNF13, RNF181, RNF7, RNH1, RSL1D1, RSL24D1, RTN4, S100A11, S100A4, SAMHD1, SAT1, SCARB2, SDC2, SDCBP, SDF2L1, SDS, SEC61B, SELENOT, SELENOW, SERBP1, SERF2, SERPINA1, SET, SF3B5, SH3BGRL, SH3BGRL3, SH3GLB1, SKP1, SLC66A3, SMCO4, SMS, SNRPB, SNX10, SNX3, SOCS3, SOD2, SPARC, SPCS2, SPG21, SPI1, SPP1, SQSTM1, SRGN, SRI, SRP14, SRP9, SRSF3, SSR3, SSR4, SSU72, ST13, STK17B, STMN1, STX7, SUMO1, SYF2, SYNGR2, TACC1, TALDO1, TAX1BP1, TFRC, TGIF1, TGOLN2, TIMM13, TIMM8B, TIMP1, TIMP2, TIMP3, TLN1, TMBIM6, TMED10, TMED2, TMED9, TMEM147, TMEM230, TMEM59, TMSB4X, TNFAIP3, TPM4, TPP1, TPT1, TRAM1, TRAPPC1, TREM2, TRMT112, TSC22D1, TSC22D3, TSPO, TUBA1A, TUBA1B, TUBB, TXN, TYROBP, UBA52, UBB, UBE2I, UBE2L3, UCP2, UFC1, UQCR10, UQCRB, UQCRC2, UQCRFS1, UQCRQ, USF2, VDAC1, VIM, VKORC1, VPS29, VSIG4, WDR1, XRCC5, YBX1, YWHAQ, YWHAZ, ZFP36, ZFP36L2, ZNF706, ZYX
Column: 41467_2024_46315_MOESM11_ESM.xlsx-Supplementary_Figure7A-gene

Genes (550): A2M, AAK1, ABCA1, ABCC5, ABCG1, ABHD12, ACAP1, ACAT2, ACTB, ACTG1, ACY3, ADAM28, ADAM9, ADAMDEC1, ADAP2, ADGRG1, ADI1, ADORA3, AIF1, AKAP6, AKR1B1, AKR7A2, ALDH2, ALOX5AP, AMDHD2, ANOS1, ANP32B, ANXA1, ANXA6, AP1B1, AP1S2, AP2A2, APBB1IP, APEX1, APLP2, APOC1, APOE, APRT, ARF3, ARF5, ARHGAP9, ARHGDIB, ARL4C, ARL6IP1, ARPC1B, ARPC2, ARPC3, ASAH1, ASGR2, ATOX1, ATP1B1, ATP6AP1, ATP6AP2, ATP6V0D2, ATP6V0E1, ATP6V1B2, ATP6V1C1, ATP6V1F, ATP6V1G1, BANF1, BEX3, BHLHE41, BLVRB, BMP2K, BRI3, BTG2, C12orf75, C1QA, C1QBP, C5AR1, C6orf62, CALM3, CAMK1, CANX, CBX3, CCDC12, CCL3, CCR1, CCR6, CCT2, CCT5, CD163, CD1C, CD1E, CD207, CD28, CD36, CD48, CD52, CD63, CD68, CD74, CD84, CD9, CDK2AP2, CDKN1A, CENPF, CERT1, CFL1, CHI3L1, CIITA, CKB, CKLF, CKS1B, CLEC10A, CLIC1, CLN8, CLTC, CMKLR1, CNRIP1, CORO1A, COTL1, CPEB4, CPVL, CREBRF, CREG1, CRTAP, CRYBB1, CSTB, CTNNB1, CTSA, CTSB, CTSD, CTSL, CTSS, CTSZ, CX3CR1, CYFIP1, DAB2, DBI, DCTPP1, DCXR, DDX21, DEK, DENND10, DHCR24, DMXL2, DNAJA1, DNASE2, DNMT1, DOCK4, DRAP1, DUT, EBP, EEF1B2, EEPD1, EHD1, EIF3G, EIF4A2, EIF5A, EMP3, ENG, ENO1, ERCC1, ETHE1, EVI2A, FABP3, FADS1, FAM20C, FCER1A, FCGBP, FCGR1A, FCGR2A, FCGR3A, FCGRT, FDFT1, FDPS, FGL2, FILIP1L, FNDC3B, FNIP2, FOLR2, FTH1, FTL, FUCA1, FUT7, FXYD5, GALC, GAPDH, GAPT, GAS7, GATM, GCLC, GGA1, GLMP, GLUL, GM2A, GNA15, GNB4, GNPDA1, GNS, GOLIM4, GPNMB, GPR34, GPR82, GPR84, GPX4, GRN, GSN, GSTO1, GTF3A, GYPC, H2AZ1, H2AZ2, H3-3A, H4C3, HAVCR2, HERPUD1, HEXA, HEXB, HIF1A, HLA-DMA, HLA-DPA1, HLA-DPB1, HLA-DQA1, HLA-DQB1, HLA-DRA, HLA-DRB1, HMGB1, HMGB2, HMGCS1, HMGN2, HMOX1, HNMT, HNRNPA1, HNRNPA2B1, HNRNPAB, HNRNPM, HOMER3, HS3ST1, HSD17B14, HSD17B4, HSP90AB1, HTRA1, ICAM3, ID3, IDH1, IDI1, IFITM2, IGF1, IGF2R, IGFBP4, IGSF6, IL18, IL1B, INSIG1, IQGAP2, ISCU, ITGAV, ITGB7, ITM2B, JCHAIN, JUND, KCNAB2, KCNE3, KCTD12, KCTD7, KLHDC8B, KLHL24, LACC1, LAMP1, LAMP2, LAPTM4A, LCP1, LDHA, LGALS12, LGALS3, LGMN, LHFPL2, LIPA, LMNB1, LRP1, LSM4, LSM7, LSP1, LST1, LTB, LY96, LYSET, M6PR, MAF, MAFB, MARCKS, MARCKSL1, MBD4, MCM5, MERTK, MFSD1, MGAT1, MGAT4A, MIF, MITF, MKI67, MMD, MMP14, MMP9, MNDA, MPP1, MRC1, MS4A6A, MS4A7, MSMO1, MSR1, MT-ATP6, MT-CO3, MT-ND3, MT-ND5, MT-ND6, MTDH, MTUS1, MYL12B, MYO5A, MYO9B, MZT2A, N4BP2L2, NAGK, NCEH1, NCF1, NCOA4, NDRG2, NDUFA12, NENF, NFE2L2, NHP2, NIBAN1, NICOL1, NINJ1, NISCH, NME1, NOL7, NOP10, NPC2, NPL, NRP1, NT5C, NT5DC2, NUAK1, NUCLEOLIN, NUDT8, NUSAP1, OAT, OSBPL1A, OSTM1, OTOA, P2RY13, PA2G4, PABPC4, PAK1, PARK7, PCLAF, PDCD5, PDE4DIP, PDK4, PEBP1, PECAM1, PFDN2, PFN1, PHF19, PILRA, PKIB, PLA2G15, PLA2G7, PLAC8, PLD3, PLEKHB2, PLEKHO1, PLIN2, PLP2, PLXDC2, PLXNC1, PLXND1, PMP22, POU2F2, PPA1, PPIB, PPM1G, PPM1N, PPP1R14B, PRDX5, PRELID1, PRKAR1A, PRMT1, PRNP, PSAP, PSMB8, PSMC4, PSME2, PSTPIP2, PTMA, PTMS, PTPRE, PYCARD, PYGL, QKI, RAB13, RAB1A, RAB31, RAB42, RAC2, RAN, RANBP1, RAP2B, RASSF4, RBPJ, RENBP, RFLNB, RGL1, RGS1, RGS16, RHOC, RNASE1, RNASE2, RNASE6, RNF13, RNF149, RPL10A, RPL11, RPL14, RPL18A, RPL22L1, RPL23A, RPL4, RPL5, RPL6, RPL7A, RPL8, RPLP1, RPS14, RPS16, RPS18, RPS19, RPS2, RPS3, RPS5, RPS7, RPSA, S100A10, S100A4, S100A6, S100A8, S100A9, SAMSN1, SAT1, SCARB2, SDC2, SDCBP, SDF2L1, SDS, SEC22B, SERINC1, SERPINB6, SERPINF1, SET, SEZ6L2, SFPQ, SGK1, SGPL1, SGTB, SH3BGRL3, SH3PXD2A, SIGLEC1, SLAMF8, SLC11A1, SLC11A2, SLC15A3, SLC18A2, SLC29A1, SLC36A1, SLC37A2, SLC38A6, SLC40A1, SLC7A8, SLCO2B1, SMCO4, SMPDL3A, SMYD3, SNRPB, SNRPD1, SNRPE, SNRPG, SNX24, SNX27, SNX6, SORL1, SPP1, SQLE, SQSTM1, SRGN, SRSF3, SRSF7, STAB1, STK17A, STMN1, SUB1, SUCNR1, SUSD3, TBC1D4, TCEAL9, TGFB1, TGFBI, TGFBR1, TGFBR2, TIMP1, TIMP2, TLN1, TLR10, TLR2, TLR4, TMEM123, TMEM144, TMEM97, TMSB10, TNFRSF14, TNFRSF1B, TOP1, TOP2A, TP53INP1, TPD52L2, TPI1, TPM3, TPM4, TPP1, TPST2, TPX2, TRDN, TREM2, TRPM4, TSPAN4, TSPO, TTYH3, TUBA1B, TUBB, TYMS, UBA6, UBASH3B, UBL3, UQCRB, USP53, VASP, VAT1, VEGFB, VIM, VSIG4, WDR26, WSB1, WWP1, YWHAH, ZEB2, ZFAND5, ZMAT3
Column: 41467_2024_46315_MOESM11_ESM.xlsx-Supplementary_Figure9-Supplementary_Figure_9A

Genes (546): A2M, ABCC4, ABCC5, ABHD12, ABI3, ACAT2, ACP5, ACTB, ACTG1, ACTR2, ACY3, ADAM9, ADAMDEC1, ADGRG1, ADGRG5, AGR2, AIF1, AKNA, AKR7A2, ALAS1, ALDH2, ALOX5AP, AMDHD2, ANP32B, ANXA1, ANXA2, ANXA4, ANXA5, APBB1IP, APEX1, APOC1, APOE, APRT, ARHGAP9, ARHGDIB, ARID5B, ARL4C, ARPC1B, ARPC2, ASAH1, ASAP1, ASGR2, ATF3, ATOX1, ATP1B1, ATP6AP1, ATP6V0B, ATP6V0D2, ATP6V1B2, ATP6V1C1, ATP6V1D, ATP6V1F, ATP6V1G1, BCL2A1, BIN2, BRI3, C12orf75, C1QA, C1QBP, C1orf162, C3, C3AR1, C5AR1, CADM1, CALCOCO2, CALM2, CAMK1, CAP1, CARD9, CCDC85B, CCL20, CCL3, CCL4, CCL4L2, CCND1, CCND3, CCR6, CD1C, CD1E, CD207, CD33, CD4, CD52, CD63, CD68, CD74, CD83, CD84, CD9, CDK2AP2, CDS2, CEBPB, CENPF, CERT1, CFL1, CHI3L1, CIITA, CKB, CKLF, CKS1B, CLEC10A, CLN8, CLTB, CNN2, COMMD6, CORO1A, COTL1, COXFA4L3, CPED1, CREG1, CSF1R, CST3, CST7, CSTB, CTNNB1, CTNND1, CTSA, CTSB, CTSD, CTSL, CTSZ, CTTNBP2, CX3CR1, CXCL16, CXCL8, CYB561A3, CYBA, CYBB, CYP27A1, CYSLTR1, CYSTM1, DAPP1, DBI, DCTPP1, DEK, DENND2D, DHCR7, DNASE2, DOCK8, DUSP23, DUSP4, DUT, EEF1B2, EFHD2, EHD1, ELL2, ELOC, ERCC1, EZR, FABP3, FABP5, FADS1, FAM20C, FCER1A, FCGBP, FCGRT, FDFT1, FDPS, FERMT3, FFAR4, FGD2, FGL2, FILIP1L, FKBP1A, FNBP1, FNIP2, FPR1, FTH1, FTL, FUCA1, FYB1, GABARAPL1, GABARAPL2, GADD45B, GAPT, GCLC, GCLM, GDI2, GIMAP4, GK, GLA, GLIPR1, GLMP, GLUL, GM2A, GMFG, GNA13, GNA15, GNAI2, GNB4, GNPDA1, GNS, GOLIM4, GPNMB, GPR183, GPR84, GPRIN3, GPX4, GRINA, GRN, GSR, GSTO1, GYPC, H2AZ1, H2AZ2, H4C3, HACD4, HAVCR2, HCLS1, HERPUD1, HEXA, HEXB, HLA-DMA, HLA-DPA1, HLA-DPB1, HLA-DQA1, HLA-DQB1, HLA-DRA, HLA-DRB1, HM13, HMGB1, HMGB2, HMGCR, HMGCS1, HMGN2, HMOX1, HNRNPA1, HNRNPA2B1, HNRNPAB, HSD17B14, HSD17B4, HTRA1, HTRA4, ICAM3, ID2, IDI1, IER5L, IFI30, IFITM2, IGF2R, IL17RA, IL18, IL1B, IL4I1, IL6ST, INPP5D, INSIG1, IQGAP2, ITGAM, ITGAX, ITGB7, KCNK6, KLHL24, KLHL6, LAMP1, LAMP2, LCP1, LGALS1, LGALS3, LGMN, LIMS1, LIPA, LITAF, LPL, LRPAP1, LSM7, LST1, LTB, LTC4S, LY96, LYSET, M6PR, MAFB, MAP1LC3B, MARCKSL1, MBNL1, MCOLN1, ME1, MEF2A, MEF2C, MGAT1, MGST3, MITF, MKI67, MKNK1, MLEC, MMP14, MPP1, MRPS6, MS4A6A, MSMO1, MSR1, MT-ND1, MT-ND5, MT2A, MTDH, MYH9, MYO1E, MYO1F, NAA38, NAGK, NAMPT, NASP, NCF1, NCF4, NCOA4, NDRG2, NDUFA12, NEU1, NFE2L2, NHP2, NME1, NOP10, NPL, NQO1, NT5DC2, NUAK1, NUCKS1, NUCLEOLIN, OLFML3, OLR1, OTOA, P2RX4, P2RY13, P2RY6, PA2G4, PAK1, PALD1, PARK7, PARM1, PARP1, PCLAF, PDE4DIP, PFN1, PGA5, PGD, PHLDA1, PHPT1, PIGR, PILRA, PKIB, PLA2G7, PLAC8, PLAUR, PLBD1, PLD4, PLEKHO1, PLIN2, PPA1, PPM1G, PPM1N, PPP1R14B, PRDX1, PRELID1, PREX1, PRKCA, PRKDC, PRPF38B, PRXL2A, PSAP, PSMC4, PSME2, PTCRA, PTMA, PYCARD, RAB13, RAB1A, RAB20, RAB42, RAC1, RALA, RAN, RANBP1, RAP2B, RASGRP3, RB1, RBPJ, RDH11, RENBP, RETN, RFLNB, RGCC, RGS1, RGS18, RGS19, RHOG, RHOQ, RIT1, RNASET2, RNF13, RPL10A, RPL13, RPL13A, RPL14, RPL18A, RPL21, RPL23A, RPL24, RPL27, RPL27A, RPL28, RPL3, RPL30, RPL31, RPL32, RPL34, RPL35, RPL35A, RPL36, RPL37, RPL37A, RPL38, RPL4, RPL41, RPL5, RPL6, RPL7A, RPL8, RPLP2, RPN2, RPS11, RPS13, RPS14, RPS15, RPS15A, RPS16, RPS18, RPS19, RPS2, RPS21, RPS23, RPS25, RPS26, RPS27, RPS29, RPS3, RPS3A, RPS5, RPS6, RPS6KA3, RPS8, RPSA, RRAGC, RRAGD, RTN4, RUNX3, RXRA, S100A4, S100A8, S100A9, S100B, SAMHD1, SAT1, SC5D, SCD, SDCBP, SDS, SERPINI1, SFMBT2, SGK1, SGTB, SH3BP1, SIGLEC10, SIRPA, SLA, SLAMF7, SLC11A1, SLC11A2, SLC15A3, SLC16A10, SLC17A5, SLC39A1, SLC5A3, SMS, SNCA, SNRPB, SNRPD1, SOAT1, SOD2, SPN, SPP1, SQLE, SQSTM1, SRGN, SRM, SRSF3, SSR1, STARD4, STK17A, STK17B, STMN1, SUCNR1, SUSD3, TAGLN2, TALDO1, TCEAL9, TESC, TFRC, TGFB1, TGFBI, TGFBR1, TIMP1, TIMP2, TIMP3, TIPE2, TKT, TLR10, TMA7, TMEM144, TMEM70, TMEM97, TMPO, TMSB10, TNFAIP2, TNFRSF14, TOP1, TOP2A, TPM3, TPX2, TREM2, TSPAN33, TTYH3, TUBA1A, TUBA1B, TUBB, TXN, TXNIP, TXNRD1, TYMS, UGCG, UQCR10, UQCRH, UQCRQ, VAMP8, VASP, VAT1, VEGFB, VSIR, WARS1, WBP2, YWHAB, YWHAH, ZC3H12C, ZFAND5, ZFP36L2, ZFYVE16
Column: 41467_2024_46315_MOESM11_ESM.xlsx-Supplementary_Figure9-Unnamed_4

Paper: PMC10917780 (part 3 of 3)
